Paper: PMC2410136
Source: Rummagene, which extracts columns of genes from supplementary tables. Genes are given as human symbols even where the study used another organism, and not in the table's order.

Column: 1471-2164-9-216-S9.xls-Splicing_Factors-Unnamed_3
Caption: nontumor samples using the established U133 Plus 2 expression array. Overall, only 13 of 4**9**  Additional file 9Differential expression of RNA processing factors between GBM and nontumor samples. Gene Information, Probeset IDs, Expression-values, and p-values for all genes identified as associated with RNA processing  Click here for file
Genes (292): DDX46 SUGP2 CPSF1 MAGOH SMNDC1 DDX23 FAM120A ZFR RBFOX2 DHX9 DNAJC8 CTNNBL1 KIN TPX2 SFPQ SCAF11 SPEN DUSP11 SMG7 FUS SF3A2 SNRPB TAF15 SF3A3 SNRNP40 SRRM2 RBM8A PAPOLB HNRNPH2 PRPF4 DDX17 SAFB EXOSC8 SF3B1 SMC1A LSM7 RACK1 HNRNPA2B1 PPIH SYNCRIP DDX3Y ACIN1 WBP11 PCF11 WTAP INTS1 CRNKL1 PPWD1 SRSF5 PUF60 TSLIG2 HNRNPAB RBM5 DDX41 AGO2 U2AF1 SRSF6 CSTF3 EXOSC9 INTS6 IFT46 PRPF3 PPARGC1A SNRPD1 SMU1 PRPF8 RBM7 HNRNPH1 U2SURP PPP1R8 SNRPG PTBP1 BUB3 UPF3B RNPS1 MBNL3 S100A8 CASC3 CDK12 HNRNPDL KHDRBS1 SART1 INTS5 DDX19B DIDO1 DROSHA TDRD3 LARP6 RBM17 LSM6 MFAP1 PRPF19 NOVA1 SNRPC PRP4K SNRPE DGCR8 RTCB PRPF6 CPSF6 PNN SNU13 KIF16B ILF2 SRSF11 MBD5 DDX39A BCAS2 PABPN1 PABPC3 DEK RALY RBM23 CDC5L NCOR1 YBX3 EIF4A3 EWSR1 HNRNPF SNRPF XAB2 TOB2 SNW1 CPSF4 CLASRP RBM26 FRG1 IGF2BP3 SNRPN ADAR RBM4 FAM131B SMG5 DHX8 MBNL1 PQBP1 LSM3 SNRNP70 TBL1XR1 ZCCHC8 PIK3R3 SREK1 SNRNP200 UBL5 PRPF38B SNRPD3 CSTF2T HNRNPR ZMAT5 RBM15 CPEB1 DNAJC17 HNRNPM HNRNPUL1 ZNF207 NXF2 CSTF1 CELF3 SNRPA S100A9 RBMX SRRM1 HNRNPA1 LSM1 NPAT CFAP20 FAM32A PRPF31 HSPA8 PABPC1 NXT2 CWF19L1 PPIL2 WDR33 TRA2B SF1 NUDT21 HNRNPU MTREX SF3B4 PPIE RBFOX1 SAP18 CELF1 NCBP1 YBX1 SMG1 CD2BP2 ZC3H13 SMARCA2 PABPC4 NOSIP USP39 EXOSC4 C1QBP THOC2 HTATSF1 PAXBP1 BUD31 SF3B3 SYF2 DDX5 CSDC2 CHERP CELF2 EXOSC10 TXNL4A POLDIP3 SNRPA1 DHX15 FMR1NB HNRNPA0 NONO CSTF2 LUC7L3 GRSF1 DHX35 TCERG1 SNRPD2 ESS2 RTRAF PTBP3 PPM1G RNASE4 TIA1 MATR3 RBM22 THOC1 AQR HSPA5 RBM10 SCAF4 SRSF9 RUVBL1 RBM3 MBNL2 TIAL1 RSRC2 INTS8 SUGP1 THOC7 SNRNP27 GPATCH1 FUBP1 INTS12 LSM4 INTS11 DHX38 HNRNPL SMG6 IK DDX1 SRPK1 SRSF2 DDX21 NOVA2 SF3B5 SRSF8 SRSF7 SSB DIS3 TFIP11 KHSRP PRKRA PRCC LARP7 UPF3A THOC6 HSPA1B HNRNPK SRRT DICER1 NCBP2 SRSF1 SNRPB2 ELAVL1 HNRNPC PRPF18 NXF1 ILF3 DHX16 RAN DDX3X RBMX2 HNRNPA3 U2AF2 BARD1 WBP4 CIRBP CDC40 INTS3 UPF1

Column: 1471-2164-9-216-S2.xls-In_Silico_Events-Additional_file_2_In_silico_genes_in_Figure_3B
Caption: Of all tissues, the brain has the most cassette exon alternative splicing [**2**]  Additional file 2In silico genes in Figure 3B. Gene Information, T-values, p-values for in silico genes for Figure 3B  Click here for file
Genes (126): TMEM14B TRIM29 MAPK8IP1 H2AZ2 ANXA2 ZNF585B NPM1 SKA3 HNRNPH1 WNT5B MAD2L1 CDH3 TXNRD1 MMP19 RAD1 GET1 PKIA CDK2 TNNT2 KPNB1 ODF2 ACTN1 DDX19B STOM SAE1 HMGXB4 LARP1 INPP5D DDX50 TUSC3 CD74 SUMF2 CTNNA1 FBXO4 PSTPIP1 CFB P3H4 ACOT8 BRCA1 RGR SCPEP1 CDC25C HLA-DMB ACP6 MAPK7 AFP GNAS PPCDC ALG13 VASP CKS1B MGST2 MBP NDE1 ZCCHC9 RCL1 BCAT1 NONO DFFA ARHGAP4 AP2A1 TCF3 FXYD5 KRT15 ITGB5 CNN2 ASL FIP1L1 PTPA IRF1 POLR2I PCMT1 NFKB2 LIG1 TUBD1 MRPL52 RAD52 SF3B3 SREBF1 CPNE1 MAP3K7 CMTM7 PLEKHA4 CCT3 TRAP1 POLDIP3 C1QL1 IKBIP TPD52L2 C3 CD53 RARS2 HM13 CLTA GEMIN8 TBCD TPD52 NFIC PARD3 KIF2C NSD2 PCBP2 STAP2 SND1 OSBPL9 SUPT5H TBPL1 MTO1 PINX1 EMP3 NFU1 SRSF7 DDC CENPM MUC1 IRF3 BIN1 GEMIN7 GMFG EXOSC3 AKAP13 PMM2 MPZL1 UBE2C MAX MARK2

Column: 1471-2164-9-216-S6.xls-RT-PCR_Validations-Additional_file_6_Data_for_RT-PCR_validations_shown_in_Figure_2A
Caption: used for the array experiments (Figure 2B). We could make confident conclusions for 38 (7**6**)  Additional file 6Data for RT-PCR validations shown in Figure 2A. Gene Information, T-values, p-values for RT-PCR-tested genes for Figure 2  Click here for file
Genes (32): RBFOX1 UBE2C PPP2R2C F11R SNCB MDM2 RAB3A KCNC2 ST18 CALD1 PCNT CASP2 LAIR1 NAV2 BCAS1 MOG RGS7 MNT RTN4 NKX6-2 PACSIN1 RNF40 TRPV4 CACNA1G DYNC1I2 CLTA TPM1 SULT4A1 TPD52L2 EMID1 CLTB PECAM1

Column: 1471-2164-9-216-S10.xls-Top_25-Unnamed_2
Caption: changes in splicing factor expression, we also performed expression profiling on a subset of **10**  Additional file 10Top 25 differential probesets with significant differences between the two major clustered groups shown in Figure 4. Gene Information, Probeset IDs, Expression-values, and p-values for genes identified in Figure 4  Click here for file
Genes (18): YBX1 PTBP1 CPEB1 YBX3 RBFOX1 IGF2BP3 ELAVL1 SYNCRIP SNRPN RUVBL1 TXNL4A BARD1 MBNL2 TPX2 LARP6 CSDC2 FAM131B CELF2

Column: 1471-2164-9-216-S5.xls-Data_for_Figure_1B-Additional_file_5_RefSeq_entries_with_p-value_0_05_in_the_normal_brain_versus_glioma_patient_samples_comparison_shown_in_Figure_1B
Caption: (DE) values are plotted against Alternative Splicing (AS) scores for a defined set of 20,1**5**  Additional file 5RefSeq entries with p-values < 0.05 in the normal brain versus glioma patient samples comparison shown in Figure 1B. Gene Information, T-values, significant p-values for NB vs. GBM data for Figure 1B  Click here for file
Genes (415): HSFX1 MAL CALD1 SLITRK4 DEFB126 ZDHHC11 ELAVL2 SNAP29 TNFRSF12A ADAMTS19 MYCBP GHRHR KRT26 ALYREF MTG2 HSPA2 AVPI1 LHPP NID1 ASF1B ST18 WASF3 NFKBID TGFBI ELOA2 MAL2 LAMTOR2 SH3GL3 TAGLN2 CORO2A OPALIN MMP8 ARX SLC17A3 DOCK9 AK5 CDC25C GKAP1 SULT4A1 KCNMB4 NOS1AP ALPP UBE2C ITK HEPH HSCB ALPK3 CALB1 PKD1L3 NES NKX6-2 SLC17A7 CCL16 SYT9 MCM5 TYRO3 PAQR6 LRP2 ZNF19 AMY1A MYH11 DBNDD2 RAB3A CHRNA4 PIGT SMIM3 IL1RN INPP5A GAD2 ZNF100 SSRP1 TPD52L2 SYN2 RAB11FIP4 PPP1R14A NSMCE4A CASP7 UBE2L6 HSD17B14 SMC4 HSD11B1L HCN1 MGAT3 PRDX4 IGFBP2 F11R CD22 HACD1 SLC52A3 LYPD1 PDPN TUBA8 FOXD1 CCL23 GH1 SLC24A2 ZBTB37 CLMN DDOST ELAVL1 PFAS PTPRN NBEA APOBEC3B NEUROD2 SMN1 CNTNAP4 SOX18 CCNA2 MMP14 PXMP2 SPAG11B BIK TSPYL2 KCNC1 CRYBA4 LIPE ELMO1 IGFBP3 KCNC2 MBP STK31 PLA2G4D SRPX HS3ST2 PCDH7 GLYAT KCNH1 TP53INP2 SPTLC1 NPTX1 HORMAD1 CAMKV BMP2 KIF3B RASGRF1 PDIK1L TBX21 TSSK4 OSBPL1A PLXNA3 SNAP25 SEC61A1 TBX10 ATP8A2 RGS7 CYP7B1 C3orf18 CD207 TPTE2 RTBDN CREG2 MICALL1 CTAG2 RBP7 CA4 FOLH1 GALNT17 TRPC7 GREM1 UBE2T SYNGR3 CENPA NUBPL LAT2 HOXA2 NEUROD6 LSM4 NCDN BAIAP2 APAF1 MAG CAMK1D AEBP1 NAIF1 TRPV6 BCAS1 CNTN2 GRM1 HAPLN2 CIT TEX261 MAML2 SNCG GRM3 RHOU SYN1 PGAP4 CDK18 HCN2 DIXDC1 CACNA1A MT1B SYT4 CNDP1 CENPM MICU3 SMPD3 PLK1 KIF1A TYMS HS3ST3A1 NXPH4 HK3 FJX1 PADI2 CRHBP HNRNPAB KCNJ9 IGSF10 ZNHIT1 TES WEE1 PRKCZ NALCN PLAAT1 IL1RAPL2 TPTE MAP7 APOA4 SERPINH1 SYNGR1 REPS2 FXYD1 COPZ2 PRRG2 ANLN SLC35F3 GRIN1 RFC2 KRT78 CLDN11 CDC42 FAM9B CRISPLD1 CA11 EMP1 CDK3 PEX5L ADAM11 ATP1A3 DUSP8 CACNA1G HCN3 NRGN KRT16 NME7 ERBB3 PPP1R16B PAIP1 OPRM1 CLCN1 MPP7 MRPL19 RP1L1 FDXR FBXL16 BRSK1 SLC12A2 PPP2R2C ADCY1 CATSPER3 CCNB1 ZNRF4 RBFOX1 EFNA5 LCK SLC27A2 FCGR3B AURKB HPGD PLPP2 THAP10 SLITRK5 CLDN10 CACNB4 GJC2 H3C7 CMTM5 IL12A TRPV4 PNMT GJB1 NTSR1 PTPRF KHDRBS2 NPFFR1 HS6ST3 SYNJ2 PCSK6 ZNF160 ARHGAP11A INA GSC ZFYVE26 OLFM1 CTNNA3 RTN1 RSPO3 PPP4R4 RNF40 SNCB RTKN2 LYNX1 SLC45A3 CCKBR USH1C OTUD7A LYG2 BMP8A DYNC1I1 IL18R1 MS4A6A VIL1 MOBP TCF21 MALSU1 CNGB3 BZW2 RECQL4 LGI3 EN1 SBSN SHOX2 SLITRK1 CARD6 DLGAP1 CCDC7 P2RX2 YBX1 MYRF CLUL1 CAMK2A MOG BCL11A LSM11 SNX18 KLHL25 SH3GL2 EGR4 IGFL1 DNM1 RASGRF2 SNCA FETUB PTPDC1 BAK1 TRNAU1AP BORCS7 PRKCB NME8 PTPN7 PNN FKBP10 CTSH ADAM19 DNAJB1 GDA TCP11 USH2A SCN8A PPP1R1A CCDC136 GLUD1 TOP2A CAMK2B STX1B ICAM5 NEFL CILP ITGA5 PPM1G KLHL32 TRIP10 NECAB1 CD27 HHIP PLSCR2 UBN1 NECAP2 LAMA3 MOSPD1 PDE2A S1PR5 ACTN3 DOC2A GDF2 TAFA4 SLC5A11 HOXC11 ANKS1B FA2H ITPK1 HHATL PERP CKMT1B DTNB PDIA2 PRODH HLF RIMS1 TPPP TF MKRN3 DISP1 KLK6 SLC26A3 GABBR2 RASAL1 IKBKG SELENON PTK2B FBXO2 AURKC SPMIP4

Column: 1471-2164-9-216-S1.xls-Published_Events-Additional_file_1_Published_genes_reported_to_have_glioma-specific_splicing_that_were_plotted_in_Figure_3A
Caption: Of all tissues, the brain has the most cassette exon alternative splicing [2**1**]  Additional file 1Published genes reported to have glioma-specific splicing that were plotted in Figure 3A. Gene Information, T-values, p-values for published genes for Figure 3A  Click here for file
Genes (24): CACNA1G PKM RFX4 PECAM1 TNC MAP2 NRP1 BIN1 CAMK2A FGFR1 MDM2 NF1 CRK MPZL1 MAX CALD1 SLC15A4 EHMT2 CD44 ARHGAP24 CYP27B1 FN1 RSU1 MIA

Column: 1471-2164-9-216-S4.xls-Data_for_Figure_1A-Additional_file_4_RefSeq_entries_with_p-value_0_05_for_Figure_1A
Caption: led to significant AS scores (81.99 to 91.68, p-value < 0.05; see Additional file **4**)  Additional file 4RefSeq entries with p-values < 0.05 for Figure 1A. Gene Information, T-values, significant p-values for U251 cells treated with FGFR1 antisense morpholino oligonucleotides for Figure 1A  Click here for file
Genes (12): TTN CACNA1G AMBP COMMD1 SLC22A16 NRG1 ASB16 KRT75 FGFR1 ZNF596 EYA1 EGLN2

Column: 1471-2164-9-216-S11.xls-Primers-Additional_file_11_Primers_used_in_RT-PCR_validations
Caption: dNTPs, 20 pmol of each forward and reverse primer (for primers see Additional file **11**)  Additional file 11Primers used in RT-PCR validations. List of Primers used for RT-PCR reactions  Click here for file
Genes (35): CDH18 CASP2 PECAM1 BCAS1 MNT RRM2 RGS7 KCNC2 FXYD1 AURKB MOG SPOCK3 MBP TNC CLTA RBFOX1 EMID1 PACSIN1 ST18 RAB3A ALG12 SH3GL3 NF1 FGFR1 RTN4 DEPDC1 SNCB PPP2R2C UBE2C PTPRR CACNA1G ITGA5 MDM2 CALD1 NAV2
